Paper: PMC7252619
Gene lists read by software from the paper's tables and supplementary files (Rummagene). Names were converted to human gene symbols, whatever the organism studied; row order is not kept.

Column: pone.0233089.s008.xlsx-Sheet1-Target
Caption: (Grave’s disease), PXK (systemic lupus erythematosus), and IRAK3 (rheumatoid arthritis) (for literature evidence check **S1 Table**)  Literature evidence for a target’s association to disease.Links in litterature between each gene target (‘Target’ column) and some pathological conditions (‘Disease’ column) such as Cancer, Tumors of Immune System (Lymphoma, Leukemia and Multiple Myeloma), and Autoimmune Diseases (Inflammatory Bowel Disease, Psoriasis, Lupus Erythematosus, Graves’ Disease and Rheumatoid Arthritis) are reported (‘PMID’ column).(XLSX)  Click here for additional data file
Genes (20): BRSK1 CDC7 CSNK1D DAPK1 EPHB4 FER ILK IRAK3 MAP2K2 MAP3K10 MAP3K21 NEK2 PAK3 PRKAG2 PTK7 PXK SCYL1 STK26 STK33 WNK2

Column: pone.0233089.s001.xlsx-Sheet1-Gene
Caption: y-value greater 0.5 for CD80 and greater 0.8 for CD70 (for more details check **S1 File**)  RNAi screening.Results of the shRNA transfection of human Burkitt lymphoma cells (Namalwa) stimulated by the TLR9 ligand ODN2006. Per each clone the name of the silenced gene (‘Gene’ column), the number of Namlwa cells aquired by. the FACS (‘Cell number’), the percentage of inhibition of over-expression of surface proteins CD70 (‘% inh CD70’) and CD80 (‘% inh CD70’) are reported.(XLSX)  Click here for additional data file
Genes (503): AAK1 ABL1 ABL2 ACVR1 ACVR1B ACVR1C ACVR2A ACVR2B ADCK1 ADCK2 ADCK5 AKT1 AKT2 AKT3 ALK ALPK1 ALPK2 ALPK3 AMHR2 ANKK1 ARAF ATM ATR AURKA AURKB AURKC AXL BCKDK BCR BLK BMP2K BMPR1A BMPR1B BMPR2 BMX BRAF BRD2 BRD3 BRD4 BRDT BRSK1 BRSK2 BTK BUB1 BUB1B CALM1 CALM2 CALM3 CAMK1 CAMK1D CAMK1G CAMK2A CAMK2B CAMK2D CAMK2G CAMK4 CAMKK1 CAMKK2 CAMKV CASK CDC42BPA CDC42BPB CDC42BPG CDC7 CDK1 CDK10 CDK11A CDK11B CDK12 CDK13 CDK14 CDK15 CDK16 CDK17 CDK18 CDK19 CDK2 CDK20 CDK3 CDK4 CDK5 CDK5R1 CDK6 CDK7 CDK8 CDK9 CDKL1 CDKL2 CDKL3 CDKL4 CDKL5 CERT1 CHEK1 CHEK2 CHUK CILK1 CIT CKS1B CKS2 CLK1 CLK2 CLK3 CLK4 CSF1R CSK CSNK1A1 CSNK1A1L CSNK1D CSNK1E CSNK1G1 CSNK1G2 CSNK1G3 CSNK2A1 CSNK2A2 CSNK2B DAPK1 DAPK2 DAPK3 DCLK1 DCLK2 DDR1 DDR2 DMPK DSTYK DYRK1A DYRK1B DYRK2 DYRK3 DYRK4 EEF2K EGFR EIF2AK1 EIF2AK2 EIF2AK3 EIF2AK4 EPHA1 EPHA10 EPHA2 EPHA3 EPHA4 EPHA5 EPHA7 EPHA8 EPHB1 EPHB2 EPHB3 EPHB4 EPHB6 ERBB2 ERBB3 ERBB4 ERN1 FASTK FER FES FGFR1 FGFR2 FGFR3 FGFR4 FGR FLT1 FLT3 FLT4 FRK FYN GAK GRK1 GRK2 GRK3 GRK4 GRK5 GRK6 GRK7 GSK3A GSK3B HASPIN HCK HIPK1 HIPK2 HIPK3 HIPK4 HUNK IGF1R IKBKB IKBKE IKBKG ILK INSR INSRR IRAK1 IRAK2 IRAK3 IRAK4 ITK JAK1 JAK2 JAK3 KALRN KDR KIT KSR1 KSR2 LATS1 LATS2 LCK LIMK1 LIMK2 LMTK2 LRRK1 LRRK2 LTK LYN MAK MAP2K1 MAP2K2 MAP2K3 MAP2K4 MAP2K5 MAP2K6 MAP2K7 MAP3K10 MAP3K11 MAP3K12 MAP3K13 MAP3K14 MAP3K15 MAP3K19 MAP3K2 MAP3K3 MAP3K4 MAP3K5 MAP3K6 MAP3K7 MAP3K8 MAP3K9 MAP4K1 MAP4K2 MAP4K3 MAP4K4 MAP4K5 MAPK1 MAPK10 MAPK11 MAPK12 MAPK13 MAPK14 MAPK15 MAPK3 MAPK4 MAPK6 MAPK7 MAPK8 MAPK9 MAPKAPK2 MAPKAPK3 MAPKAPK5 MARK1 MARK2 MARK3 MARK4 MAST1 MAST2 MAST4 MASTL MATK MELK MERTK MET MINK1 MKNK1 MKNK2 MLKL MOS MST1R MTOR MUSK MYLK MYLK2 MYLK3 MYLK4 MYO3A MYO3B NEK1 NEK10 NEK11 NEK2 NEK3 NEK4 NEK5 NEK6 NEK7 NEK8 NEK9 NIM1K NLK NPR1 NPR2 NRK NTRK1 NTRK2 NTRK3 NUAK1 NUAK2 OBSCN OXSR1 PAK1 PAK2 PAK3 PAK4 PAK5 PAK6 PASK PBK PDGFRA PDGFRB PDIK1L PDK1 PDK2 PDK3 PDK4 PDPK1 PHKA1 PHKA2 PHKB PHKG1 PHKG2 PIM1 PIM2 PIM3 PINK1 PKDCC PKMYT1 PKN1 PKN2 PKN3 PLK1 PLK2 PLK3 PLK4 PNCK PRKAA1 PRKAA2 PRKAB1 PRKAB2 PRKACA PRKACB PRKACG PRKAG1 PRKAG2 PRKAR1A PRKAR1B PRKAR2A PRKAR2B PRKCA PRKCB PRKCD PRKCE PRKCG PRKCH PRKCI PRKCQ PRKCZ PRKD1 PRKD2 PRKD3 PRKDC PRKG1 PRKG2 PRKX PRP4K PSKH1 PSKH2 PTK2 PTK2B PTK6 PTK7 PXK RAB32 RAF1 RET RIOK1 RIOK2 RIOK3 RIPK1 RIPK2 RIPK3 RIPK4 ROCK1 ROCK2 ROR1 ROR2 ROS1 RPS6KA1 RPS6KA2 RPS6KA3 RPS6KA4 RPS6KA5 RPS6KA6 RPS6KB1 RPS6KB2 RPS6KC1 RPS6KL1 RYK SBK1 SCYL1 SCYL2 SCYL3 SGK1 SGK2 SGK3 SIK1 SIK2 SIK3 SLK SMG1 SNRK SRC SRMS SRPK1 SRPK2 SRPK3 STK10 STK11 STK16 STK17A STK17B STK24 STK25 STK3 STK31 STK32A STK32B STK32C STK33 STK35 STK36 STK38 STK38L STK39 STK4 STK40 STKLD1 STRADA STRADB STYK1 SYK TAF1 TAF1L TAOK1 TAOK2 TAOK3 TBCK TBK1 TEC TEK TESK1 TESK2 TEX14 TGFBR1 TGFBR2 TIE1 TLK1 TLK2 TNIK TNK1 TNK2 TNNI3K TP53RK TRIB1 TRIB2 TRIB3 TRIO TRPM6 TRPM7 TSSK1B TSSK2 TSSK3 TSSK4 TSSK6 TTBK1 TTBK2 TTK TTN TWF1 TWF2 TXK TYK2 TYRO3 UHMK1 ULK1 ULK2 UNK VRK1 VRK2 VRK3 WEE1 WHR1 WNK1 WNK2 WNK3 WNK4 YES1 ZAP70

Column: pone.0233089.s003.xlsx-protein-drug-PROTEIN
Caption: predictions, while MLK4 with one structure has three predictions only (for more details see **S3 File**)  Protein-drug predictions.List of 1828 predictions between the 157 compounds and the 22 targets. It contains the compound id (CID), the protein target, the complex id (pdbid:hetid:chain:position) of the template, the complex id of the hit, the method making the prediction and the p-value of the prediction.(XLSX)  Click here for additional data file
Genes (9): CDC7 CSNK1D EPHB4 ILK KDR MAP2K2 MAP3K21 NEK2 STK26

Column: pone.0233089.s002.xlsx-PLOTS-COUNT_OF_PREDICTIONS_BY_PROTEIN_MATRIX_WITH_x
Caption: only: the binding site and the drug’s interaction to it (for more details see **S2 File**)  Compounds screening.Dataset of 157 compounds resulting from the computational screening based in interaction similarities. It contains the compound name, compound id (CID), inchikey, drug category if possible, binding evidence coming from Binding DB, related diseases coming from PubChem, best p-value and finally individual P-values for each compound-targets prediction.(XLSX)  Click here for additional data file
Genes (22): BRSK1 CDC7 CSNK1D DAPK1 EPHB4 FER ILK IRAK3 KDR MAP2K2 MAP3K10 MAP3K21 NEK2 PAK3 PRKAG2 PTK7 PXK SCYL1 STK26 STK33 TXK WNK2

Column: pone.0233089.s002.xlsx-PLOTS-Unnamed_5; pone.0233089.s002.xlsx-PLOTS-Unnamed_10
Genes (21): BRSK1 CDC7 CSNK1D EPHB4 FER ILK IRAK3 KDR MAP2K2 MAP3K10 MAP3K21 NEK2 PAK3 PRKAG2 PTK7 PXK SCYL1 STK26 STK33 TXK WNK2

Column: pone.0233089.s002.xlsx-global-Unnamed_14
Genes (7): CDC7 CSNK1D EPHB4 KDR MAP3K21 NEK2 STK26

Column: pone.0233089.s004.xlsx-Sheet1-Target
Caption: 1 μM on the panel of the 10 selected kinases (for more details see **S4 File**)  Activity assay.Results of the kinase activity assay performed for the 111 purchased compounds. It contains the compound name, the target name and the enzyme activity value of 2 data points at 1 and 10 μM.(XLSX)  Click here for additional data file
Genes (8): CDC7 DAPK1 EPHB4 KDR MAP2K2 MAP3K21 NEK2 STK26
